Gene lists read by software from the paper's tables and supplementary files (Rummagene). Names were converted to human gene symbols, whatever the organism studied; row order is not kept.

Genes (246): LMCD1, SAA4, PHLDA1, INHBE, NEDD9, RASD1, CXCL6, AKR1B10, ITGAV, MCOLN3, FRMD6, SLC34A2, SP100, PLIN2, SH2D2A, RIT1, TRIM67, BEX1, POLD4, SLC6A14, TRIM56, SNTB1, RCN1, FSTL1, SERPINE1, AKIRIN1, MRAS, TNFAIP3, GLIS3, PTPN12, PLA1A, GADD45B, FHL3, JAK1, SIPA1L2, RRAGC, GSAP, CXCL8, DAB2, APEX2, CSTA, CCN1, VEPH1, IRAK2, UBASH3B, MAP2, FHL2, EDN1, TNFRSF12A, ATP10D, OSMR, TP53INP1, NAMPT, ZNHIT6, TPM4, EGR1, TEX15, SOD2, LCA5, CLIP4, CIMAP1B, DLX2, GMEB2, FOS, SNAPC1, MYOF, OSGIN1, CXCL16, ATOSB, GPX2, CD44, MYC, SERPINB8, B4GALNT4, AKAP12, ICAM1, IL18, SULT1C2, INHBA, RGS3, KLHL42, CALD1, TEAD2, HDAC9, CXCL1, BIRC3, CNN2, P3H2, LTBR, ZNF473, TRMT61A, BMP4, MACROD2, WWC1, BEX2, MAP3K14, RFTN1, NFIL3, FAT3, CHST9, RAB29, ITPR3, RND1, STC2, ANXA1, KYNU, NFIC, LSP1, SPAG1, NUPR1, CD38, YRDC, STX3, DUSP3, CEMIP2, TAGLN, UAP1L1, SLC19A3, ABLIM3, ITGA2, RAB3IL1, GPR37, DUSP4, NPAS2, TNFRSF11B, LTBP1, NR4A1, NABP1, GJA1, SERPINA3, STK17A, DUSP1, MMP19, NPPB, CHIC2, SAMD4A, SOWAHC, LIMK2, SACK1H, TMSB4X, TNFAIP8, TUFT1, GDF15, ANXA3, LPAR6, PDE4A, PLK2, BDNF, SMOX, CELSR1, CREB5, BATF, GLIPR2, PRSS23, MICAL2, AFAP1L1, RND3, LITAF, ORAI2, CXCL3, LAD1, NCOA7, OPTN, PELI3, CCDC80, ETS2, TNFAIP2, IER3, FBLIM1, CXCL5, LOXL4, ABCC3, KIF21B, TMEM140, EFEMP1, NRCAM, ARHGDIB, GLIPR1, MCL1, ANKRD28, CDKN2B, ZNF385C, CEACAM1, SPTBN1, HIVEP2, KLF11, JAG1, CARD16, GCNT3, AMOTL2, SESTD1, CXCL2, RFPL4B, RELB, HSD17B14, RUSC2, LRRC8A, PKIB, SLC38A2, NFE2L3, SULT1C4, EVA1A, SQSTM1, CCN2, PLEKHH2, CAV1, MAFF, ANKRD1, OSBPL10, HYI, BHLHE41, SYNGR3, THBS1, GOLT1A, SPP1, WSB2, SOCS2, MAPK8IP2, GNAZ, SLC3A2, TMEM178A, CMTM3, F2RL2, ZNF697, FAM89A, CEBPD, MATN3, KLRC3, LDHB, KLF4, TFPI2, SYDE1, CRYBG2, PMAIP1, AREG, S100P, IRS2, SERPINE2, NCF2, CDK18, KRT23, SVIL, CAPN2, PLAC8, GADD45A, RRAGD
Column: pone.0039366.s001.xlsx-2Xup-regulated-Gene_Symbol
Caption: were isolated from each group and were subjected to microarray analysis. As shown in **Table S1**  Identification of cellular genes deregulated by saponin in HCV-infected cells. Jc1-infected cells were either left untreated or treated with saponin (10 μg/ml) for 24 h. Total mRNAs isolated from each group were subjected to microarray analysis. Either two-fold upregulated (256 genes) or downregulated (236) genes by saponin in HCV-infected cells as compared to non-treated control were selected. Data normalization and selection of fold-changed genes were performed using Gene springGX 7.3 (Agilent technology, USA). Gene ID, accession number, and functional description are provided.(XLSX)  Click here for additional data file

Genes (232): CXCL10, MKI67, SERPINI1, TMT1A, HEPACAM2, STEAP2, SLC27A2, AS3MT, PTOV1, KANK4, GHR, ARL17A, ERP27, ITPKA, FADS2, SLC37A4, IGSF1, MMP11, SCLT1, MYCBP, RABAC1, MAGT1, PLA2G12B, SLC30A10, ARG1, CPS1, GUCY2C, SLCO1B3, TM7SF3, DHFR, MYO5C, SRD5A3, HTT, CYRIA, ARID4A, GJB1, ACOT8, NDUFC2, TBC1D8B, UGT2B4, KLF2, SEC24A, ATRN, OSTF1, TIA1, EHHADH, KIF14, RBP2, PDE4DIP, VIL1, RNASE4, CA2, SPTLC3, ACADSB, CCDC88A, SLC5A9, AP1S1, ETNPPL, SELENOP, SERPIND1, IPO5, ELP1, PJA2, AQP11, ASB9, GYG2, CYB5A, TMEM50B, ACSS2, SLC13A5, ZBTB18, HSPA5, SATB1, LANCL1, KDELR2, SDF2L1, ID4, PPP1R1C, ADH6, ODAM, CLRN3, SRSF3, PLCXD1, PCYOX1, CDO1, APOH, RPS6KA3, LRRC45, COL14A1, SYNE2, PIF1, PGM3, IRAG2, HOOK1, LMNB1, MREG, SORL1, SMO, ERCC5, NCAPG, TMT1B, ASGR1, MCM4, F10, PLA2G12A, NRK, ALDH6A1, TM7SF2, FGG, CMBL, SERPINA7, HNRNPU, TMED4, ARRDC3, HMGN2, KAT2B, GSTA4, OAT, EPHX2, CYB5B, GK5, RBM8A, CPT1A, RFX6, ANG, NUCB2, GPAM, SLC16A10, MAGI3, FOLH1, CYP26A1, SEC24D, F8A1, SI, GC, PROS1, SLC44A1, DDC, CDS1, GLUL, MAP2K6, PDZK1, LRP11, SLC38A4, HYOU1, COPA, DOCK8, LRBA, FAM151A, MTTP, AP2B1, SARDH, YTHDC2, CAPRIN2, H2BC11, CPB2, SLCO4C1, CYP4F12, GLYCTK, PBX3, HOGA1, GBA3, MAF, F13B, HADH, MIA3, FGB, PHKB, TTC3, VASH2, GATM, TXNDC16, SERPINF2, UAP1, MXD3, FAM3B, FAM20C, BCKDHB, CPEB2, SLC47A1, PCDH20, PLG, HSPA4, CCR6, TTC39C, JMY, PDIA4, FN1, SFXN2, VSNL1, TMEM37, CDKN2C, KRT222, RPL31, ETV1, GSN, SORBS2, BCL2L11, PON1, ADH5, SLC38A3, KIAA1217, NPNT, SLC35D1, MTARC1, RFXAP, CYP4F3, GCHFR, GLUD1, CD276, DACH1, CFI, P4HA1, CHD9, PDIA3, BIN1, DPYD, GMPPB, DZIP3, TMEM141, SLC25A40, PRKDC, HP, ALDH7A1, DNAJC6, FABP1, TAF15, AFF1, PDK1, FKBP7, GFPT1, ACOX1
Column: pone.0039366.s001.xlsx-2Xdown-regulated-Gene_Symbol

Paper: PMC3379970
